Paper: PMC7003695 (part 1 of 2)
Gene lists read by software from the paper's tables and supplementary files (Rummagene). Names were converted to human gene symbols, whatever the organism studied; row order is not kept.

Column: peerj-08-8357-s007.xlsx-Sheet1-Unnamed_0
Caption: 64 interactions matching the condition of experimentally validation with a score>0.4 (Additional file 3: **Table S3**)  Attributes of the PPI network  Click here for additional data file
Genes (185): ACADM, ACSL1, ACTL6A, ADM, AREG, ARFIP1, ATF3, ATG4C, BANF1, BCL2A1, BRI3BP, BTN3A2, CARD6, CCL20, CCL3, CCL3L1, CCL3L3, CCNL1, CCR2, CD1D, CD83, CDKN1A, CLK1, COA3, COMMD8, COPB2, COXFA4L3, CREM, CRYZ, CSF1R, CX3CR1, CXCL2, CXCL3, CXCL8, CYSLTR1, DCK, DCP1B, DDIT3, DDIT4, DDX60, DPYD, DUSP10, DUSP2, DUSP6, DUSP7, DYNC1I2, EAF1, ECHDC1, EEA1, EGR3, EREG, FCAR, FOS, FOSB, FOSL2, FUNDC1, GADD45B, GBP1, GIMAP1, GIMAP4, GIMAP5, GIMAP6, GIMAP7, GIMAP8, GPR183, GPR84, GZF1, H1-2, HAUS3, HCAR3, HCK, HIBCH, HIF1A, HSD17B4, HSPA1A, HSPA1B, ICAM2, IDI1, IFI16, IFNG, IGSF6, IL1B, IL1R2, IRF2, IRS2, JAG1, JMJD6, JUN, KBTBD8, LRRK2, LRRN3, MAFF, MAP3K8, MARCHF1, MAT2B, MEF2C, MNDA, MPLKIP, MRPS28, MRPS31, MSH2, MSRB1, MTIF3, NDUFA8, NEK7, NFIL3, NFKBIA, NLRC4, NLRP3, NR4A2, NR4A3, OAS1, OAS2, OLR1, OMA1, P2RY13, P2RY14, PARP1, PDE4B, PFKFB3, PIGA, PLAUR, PLK2, PLK3, PMAIP1, PRF1, PRKACB, PRKAR1A, PTGS2, PTPN6, PUDP, RACGAP1, RANBP2, RB1, RGCC, RGPD2, RGS1, RIGI, RIPK2, RIT1, RNF20, RPA2, SAMD9, SAMD9L, SERPINB2, SGK1, SIK1, SKA2, SLC2A14, SLC35B3, SMAD7, SMIM14, STX7, SUCLA2, TCL1A, THBD, THBS1, TICAM2, TIMMDC1, TIPARP, TIPE2, TLR5, TLR7, TLR8, TNFAIP3, TNFSF10, TP53, TP53INP2, TRIB1, TRIM34, TRIM5, TUBB2A, TXNDC9, UGDH, VEGFA, VPS35, XAF1, ZBTB10, ZBTB21, ZBTB43, ZC3H12A, ZFP36, ZNF146, ZNF260, ZNF559

Column: peerj-08-8357-s007.xlsx-Sheet1-Unnamed_1
Caption: 64 interactions matching the condition of experimentally validation with a score>0.4 (Additional file 3: **Table S3**)  Attributes of the PPI network  Click here for additional data file
Genes (173): ACADM, ACSL1, ADM, AHSA1, AREG, ARFIP1, ASF1A, ATF1, ATF3, ATG4C, BANF1, BCL2A1, BHLHE40, BLNK, BTN3A3, CBX1, CCL20, CCL3, CCNL1, CCR2, CD83, CDKN1A, CETN3, CLEC12A, COPB2, COXFA4L3, CREM, CRYZ, CSF1R, CSRNP1, CTBP2, CX3CR1, CXCL2, CXCL3, CXCL8, CYP1B1, DBF4, DCK, DDIT4, DDX60, DNAJC13, DPYD, DTX3L, DUSP10, DUSP2, DUSP4, DUSP6, DYNLL1, EEA1, EGR3, ELL2, EREG, FCAR, FCRL3, FGL2, FOS, FOSB, FOSL2, GABARAPL1, GADD45B, GBP1, GIMAP1, GIMAP4, GIMAP6, GIMAP7, GIMAP8, GPR84, HAUS3, HBEGF, HIBCH, HIF1A, HIKESHI, HSD17B4, HSPA1A, HSPA1B, IDH1, IFI16, IFNG, IFRD1, IGSF6, IL1B, IRF2, IRS2, JAG1, JUN, LRRK2, LRRN3, MAD1L1, MAFF, MAP3K8, MEF2C, MITD1, MKKS, MNDA, MRPL51, MRPS28, MRPS31, MSH2, MSRB1, NAMPT, NDUFA8, NDUFAF1, NFIL3, NFKBIA, NLRC4, NLRP3, NR4A2, NR4A3, NRIP3, NXT1, OAS1, OAS2, OLR1, OSM, P2RY13, P2RY14, PARP1, PDE4B, PDHB, PFKFB3, PLAUR, PLK2, PLK3, PMAIP1, PPIF, PPP1R15A, PRKACB, PRKAR1A, PTGER2, PTGS2, PTS, PUDP, RAB10, RACGAP1, RANBP2, RB1, RGS1, RIGI, RIPK2, RIT1, SAMD9, SAMD9L, SAMHD1, SBDS, SC5D, SERPINB2, SIK1, SKIL, SLC2A3, SLC35A1, SMAD7, SUCLA2, TAF4, TDRD7, THBS1, TIPARP, TLR5, TLR7, TLR8, TNFAIP3, TNFRSF17, TNFSF10, TP53, TRIM5, TRIM6-TRIM34, TUBB2A, TXNDC9, UGDH, VEGFA, VPS35, XAF1, ZFP36, ZNF331

Column: peerj-08-8357-s007.xlsx-Sheet2-Attributes_of_network_nodes
Caption: 64 interactions matching the condition of experimentally validation with a score>0.4 (Additional file 3: **Table S3**)  Attributes of the PPI network  Click here for additional data file
Genes (236): ACADM, ACSL1, ACTL6A, ADM, AHSA1, AREG, ARFIP1, ASF1A, ATF1, ATF3, ATG4C, BANF1, BCL2A1, BHLHE40, BLNK, BRI3BP, BTN3A2, BTN3A3, CARD6, CBX1, CCL20, CCL3, CCL3L1, CCL3L3, CCNL1, CCR2, CD1D, CD83, CDKN1A, CETN3, CLEC12A, CLK1, COA3, COMMD8, COPB2, COXFA4L3, CREM, CRYZ, CSF1R, CSRNP1, CTBP2, CX3CR1, CXCL2, CXCL3, CXCL8, CYP1B1, CYSLTR1, DBF4, DCK, DCP1B, DDIT3, DDIT4, DDX60, DNAJC13, DPYD, DTX3L, DUSP10, DUSP2, DUSP4, DUSP6, DUSP7, DYNC1I2, DYNLL1, EAF1, ECHDC1, EEA1, EGR3, ELL2, EREG, FCAR, FCRL3, FGL2, FOS, FOSB, FOSL2, FUNDC1, GABARAPL1, GADD45B, GBP1, GIMAP1, GIMAP4, GIMAP5, GIMAP6, GIMAP7, GIMAP8, GPR183, GPR84, GZF1, H1-2, HAUS3, HBEGF, HCAR3, HCK, HIBCH, HIF1A, HIKESHI, HSD17B4, HSPA1A, HSPA1B, ICAM2, IDH1, IDI1, IFI16, IFNG, IFRD1, IGSF6, IL1B, IL1R2, IRF2, IRS2, JAG1, JMJD6, JUN, KBTBD8, LRRK2, LRRN3, MAD1L1, MAFF, MAP3K8, MARCHF1, MAT2B, MEF2C, MITD1, MKKS, MNDA, MPLKIP, MRPL51, MRPS28, MRPS31, MSH2, MSRB1, MTIF3, NAMPT, NDUFA8, NDUFAF1, NEK7, NFIL3, NFKBIA, NLRC4, NLRP3, NR4A2, NR4A3, NRIP3, NXT1, OAS1, OAS2, OLR1, OMA1, OSM, P2RY13, P2RY14, PARP1, PDE4B, PDHB, PFKFB3, PIGA, PLAUR, PLK2, PLK3, PMAIP1, PPIF, PPP1R15A, PRF1, PRKACB, PRKAR1A, PTGER2, PTGS2, PTPN6, PTS, PUDP, RAB10, RACGAP1, RANBP2, RB1, RGCC, RGPD2, RGS1, RIGI, RIPK2, RIT1, RNF20, RPA2, SAMD9, SAMD9L, SAMHD1, SBDS, SC5D, SERPINB2, SGK1, SIK1, SKA2, SKIL, SLC2A14, SLC2A3, SLC35A1, SLC35B3, SMAD7, SMIM14, STX7, SUCLA2, TAF4, TCL1A, TDRD7, THBD, THBS1, TICAM2, TIMMDC1, TIPARP, TIPE2, TLR5, TLR7, TLR8, TNFAIP3, TNFRSF17, TNFSF10, TP53, TP53INP2, TRIB1, TRIM34, TRIM5, TRIM6-TRIM34, TUBB2A, TXNDC9, UGDH, VEGFA, VPS35, XAF1, ZBTB10, ZBTB21, ZBTB43, ZC3H12A, ZFP36, ZNF146, ZNF260, ZNF331, ZNF559

Column: peerj-08-8357-s009.xlsx-Sheet1-Unnamed_1
Caption: and obtained 6857 correlation pairs of these SNPs, miRNAs and genes (Additional file 5: **Table S5**)  Results of SNP analysis of multiple sclerosis  Click here for additional data file
Genes (268): ACADM, ACSL1, ACTL6A, ADM, AHSA1, ANKRD33B, AREG, ARFIP1, ASF1A, ATF1, ATF3, ATG4C, ATP10D, ATP6V1C1, B3GNT5, BCL2A1, BCL2L13, BRI3BP, BTG3, BTN3A2, BTN3A3, C14orf119, CALHM2, CARD6, CASP8AP2, CBX1, CCL3, CCL3L3, CCNL1, CD1D, CD83, CDK2AP2, CDKN1A, CETN3, CLEC12A, CLK1, COMMD8, COPB2, COQ5, COXFA4L3, CREM, CRYZ, CSF1R, CTBP2, CX3CR1, CXCL2, CXCL3, CYBC1, CYP1B1, DBF4, DCK, DCP1B, DDIT3, DDIT4, DDX60, DEMA1, DNAJC13, DOCK4, DPYD, DTX3L, DUSP10, DUSP2, DUSP4, DUSP6, DYNC1I2, EAF1, ECHDC1, EEA1, EGR3, ELL2, EMG1, EREG, ERMN, ETNK1, ETV3, FBLIM1, FCAR, FCRL3, FGL2, FOS, FOSB, FOSL2, FPGT, G0S2, GABARAPL1, GADD45B, GALNT7, GAPT, GBP1, GCA, GIMAP1, GIMAP1-GIMAP5, GIMAP4, GIMAP5, GIMAP6, GIMAP7, GIMAP8, GIN1, GOLPH3L, GPR183, GTF3A, GZF1, HBEGF, HDHD2, HIBCH, HIF1A, HIKESHI, HSD17B4, HSPA1A, HSPA1B, IDH1, IDI1, IER3, IFI16, IFNG, IFRD1, IL1B, IRF2, IRS2, JAG1, JMJD6, JOSD1, JUN, KBTBD8, KCTD12, KRCC1, LACTB2, LBH, LPAR6, LRRK2, LRRN3, MAD1L1, MAFF, MAP3K8, MARCHF1, MAT2A, MAT2B, MEF2C, MEGF9, MINPP1, MSH2, MTIF3, MXD1, NAGK, NAMPT, NDUFA8, NEK7, NFKBIA, NLRP3, NR4A2, NR4A3, NRIP3, NUDCD1, NXT1, OAS1, OAS2, OLR1, OSBPL11, OSM, P2RY13, P2RY14, PARP1, PCMT1, PDE4B, PDHB, PFKFB3, PHACTR1, PHLDA1, PIGA, PLAUR, PLGLB1, PLGLB2, PLK2, PLK3, PMAIP1, PPIF, PPIL1, PRF1, PRKACB, PRKAR1A, PRR29, PTGER2, PTGS2, PTPN6, PTS, PVRIG, RAB10, RACGAP1, RANBP2, RB1, RGPD1, RGPD2, RGPD3, RGPD4, RGS1, RIGI, RIPK2, RIT1, RNF20, RPA2, SAMD9, SAMD9L, SAMHD1, SAMSN1, SBDS, SCML1, SDHAF3, SERPINB2, SGK1, SGSM1, SIRPB2, SKIL, SLC2A14, SLC2A3, SLC35A1, SLC35A5, SLC35B3, SLC46A2, SLC71A2, SLC7A5, SMAD7, SNX9, ST6GAL1, ST8SIA4, STARD4, STX7, SUCLA2, TAF4, TAMALIN, TBPL1, THBD, THBS1, TICAM2, TIPARP, TLDC2, TLR5, TLR7, TLR8, TMED7, TMED7-TICAM2, TMEM212, TMEM69, TNFAIP3, TNFRSF17, TNFSF10, TP53, TP53INP2, TRIB1, TRIM34, TRIM5, TRIM6, TRIM6-TRIM34, TRPV1, TUBB2A, TXNDC9, UGDH, VEGFA, VPS35, XAF1, YPEL5, ZBTB10, ZBTB43, ZC3H12A, ZFP36, ZNF146, ZNF260, ZNF331, ZNF559

Column: peerj-08-8357-s009.xlsx-Sheet3-Unnamed_1
Caption: and obtained 6857 correlation pairs of these SNPs, miRNAs and genes (Additional file 5: **Table S5**)  Results of SNP analysis of multiple sclerosis  Click here for additional data file
Genes (156): ACADM, ACSL1, ADM, AHSA1, ATF3, ATP10D, ATP6V1C1, B3GNT5, BTG3, BTN3A2, C14orf119, CARD6, CASP8AP2, CBX1, CCL3, CD1D, CD83, CDK2AP2, CDKN1A, COQ5, COXFA4L3, CREM, CSF1R, CX3CR1, CYBC1, CYP1B1, DBF4, DCK, DDIT3, DDIT4, DNAJC13, DPYD, DTX3L, DUSP2, DUSP4, DUSP6, DYNC1I2, EAF1, EEA1, EGR3, ELL2, EREG, ERMN, ETNK1, FGL2, FOS, FOSB, FOSL2, FPGT, GABARAPL1, GALNT7, GBP1, GIMAP1-GIMAP5, GIMAP5, GIMAP6, GIN1, GOLPH3L, GPR183, GZF1, HDHD2, HIF1A, HSD17B4, HSPA1B, IDH1, IDI1, IER3, IFNG, IFRD1, IL1B, IRS2, JAG1, JMJD6, JUN, KBTBD8, KCTD12, LACTB2, LBH, LRRK2, MAFF, MAP3K8, MAT2B, MEF2C, MEGF9, MINPP1, MXD1, NLRP3, NR4A2, NR4A3, OAS1, OAS2, OLR1, OSM, P2RY13, PARP1, PCMT1, PDE4B, PFKFB3, PHLDA1, PLAUR, PLK2, PMAIP1, PPIF, PRF1, PRKACB, PRKAR1A, PTGS2, RACGAP1, RANBP2, RGPD1, RGPD2, RGPD3, RGPD4, RGS1, RIGI, RIT1, RNF20, SAMD9, SAMD9L, SBDS, SDHAF3, SERPINB2, SGK1, SIRPB2, SLC2A14, SLC35A1, SLC71A2, SLC7A5, SNX9, ST6GAL1, ST8SIA4, STARD4, STX7, TAF4, TAMALIN, THBD, THBS1, TICAM2, TLR8, TMEM69, TNFAIP3, TP53, TP53INP2, TRIB1, TRIM34, TRIM5, TRIM6-TRIM34, VEGFA, VPS35, XAF1, YPEL5, ZBTB10, ZBTB43, ZC3H12A, ZFP36, ZNF260, ZNF559

Column: peerj-08-8357-s005.xlsx-Sheet1-Unnamed_0
Caption: the upregulation and downregulation of these DEGs can be found in Additional file 1: **Table S1**  Results of differential expression analysis  Click here for additional data file
Genes (371): ACADM, ACTL6A, AGL, AHSA1, AKR1C3, AMMECR1, ANKRD17, ANKRD27, APAF1, ARFIP1, ARHGAP30, ARHGEF3, ARL15, ASF1A, ASXL2, ATF1, ATG16L2, ATG4C, ATL3, ATP10D, ATP11C, ATP2B4, ATP6V1C1, BANF1, BAZ2B, BET1, BICRAL, BKGD, BLNK, BRI3BP, BTN3A2, BTN3A3, C14orf119, CACNA2D3, CALHM2, CARD6, CARD8, CARNMT1, CASP8AP2, CBR4, CBX1, CCR2, CCR5, CD180, CD1D, CD24, CDK2AP2, CETN3, CHST15, CLCN3, CLEC12A, CLOCK, CMTR2, CNOT6, COA3, COA4, COG6, COMMD8, COPB2, COQ5, CPOX, CREB1, CRIM1, CRNKL1, CRYBG3, CRYZ, CSF1R, CTBP2, CTR9, CWC27, CX3CR1, CXCR2, CYBC1, CYP1B1, CYSLTR1, DCK, DCP1B, DCPH1, DDX60, DDX60L, DEMA1, DENND2D, DMXL1, DNAJC13, DNAJC24, DPYD, DTX3L, DUSP6, DUSP7, DYNC1I2, DYNLL1, ECHDC1, EDEM3, EEA1, ELOVL7, EMG1, EOMES, ESYT1, ETNK1, FAM114A2, FAM217B, FASTKD1, FCRL3, FGD4, FGL2, FPGT, FRAT2, FUNDC1, GALK2, GALNT7, GAPT, GASK1B, GBE1, GBP1, GBP3, GCA, GIMAP1, GIMAP1-GIMAP5, GIMAP4, GIMAP5, GIMAP6, GIMAP7, GIMAP8, GIN1, GLB1, GOLGA5, GOLPH3L, GPR171, GTF2E1, GTF2H1, GUCY1B1, HCK, HDHD2, HERC4, HIBCH, HIKESHI, HLTF, HMG20A, HSD17B4, HSPA1A, HSPA1B, ICAM2, IDH1, IFI16, IFIT1, IGSF6, IL6R, IPCEF1, IPO8, IRF2, ISOC1, JAML, JKAMP, KCTD12, KLHL8, KMT5B, KRCC1, LACTB2, LBH, LCLAT1, LCN2, LCORL, LFNG, LMBRD2, LRIF1, LRRK2, LRRN3, LYRM7, LYSET, MAD1L1, MARCHF1, MAT2B, MCM3, MCTP1, MED11, MEF2C, MEGF9, METTL18, MGME1, MIB1, MINPP1, MITD1, MKKS, MNDA, MOSMO, MOSPD2, MPLKIP, MRFAP1L1, MRPL51, MRPS28, MRPS31, MSANTD2, MSH2, MSRB1, MTIF3, MYBL1, MYOF, NACC2, NAGK, NDUFA8, NDUFAF1, NEK7, NEXN, NFE2, NIF3L1, NLRC4, NOC3L, NUDCD1, NUP43, OAS1, OAS2, OLFM4, OMA1, OSBPL11, OXR1, P2RY13, P2RY14, PAQR8, PARP1, PBRM1, PCMT1, PCNA, PCYOX1, PDHB, PEX11B, PHF14, PHF6, PHKB, PIGF, PPIL1, PRAG1, PREB, PREPL, PRF1, PRKACB, PRKAR1A, PROS1, PTER, PTGDR, PTGER2, PTPN6, PUDP, PVRIG, PYHIN1, RAB10, RAB27B, RAB28, RACGAP1, RB1, RCBTB2, RECQL, RIGI, RIMOC1, RIN2, RIOX2, RIPOR2, RMI1, RNASEL, RNF111, RNF14, RNF20, RPA2, RPA4, RSBN1L, RTN1, SAC3D1, SACS, SAMD3, SAMD9, SAMD9L, SAMHD1, SAXO6, SDHAF3, SEC23IP, SGMS2, SH2D3C, SHPRH, SHQ1, SIRPB2, SKA2, SLAMF6, SLAMF7, SLC16A7, SLC25A20, SLC27A3, SLC35A1, SLC35A5, SLC35B3, SLC38A9, SLC40A1, SLC46A2, SLC46A3, SLC71A2, SMARCAL1, SMCO4, SMIM14, SMIM30, SNX1, SOS1, SP4, SPOP, ST6GAL1, ST8SIA4, STEAP4, STK39, STX7, SUCLA2, SYNRG, TAF4, TARP, TBCK, TCL1A, TDRD7, TEP1, THEMIS, TICAM2, TIGIT, TIMMDC1, TIPE2, TLR5, TLR7, TLR8, TMEM106B, TMEM250, TMEM260, TMEM35B, TMEM69, TMEM87B, TMPPE, TMX3, TNFRSF17, TNFSF10, TP53, TRANK1, TRAPPC12, TRAPPC6B, TRAT1, TRIM34, TRIM5, TRIM6-TRIM34, TRIT1, TRMT13, TRPS1, TSLIG3B, TSNAX, TTI1, TXNDC9, UBASH3A, UFSP2, UGDH, UMAD1, UNG, USO1, VCL, VNN1, VPS35, VPS36, VPS72, WBP1L, WDR7, XAF1, XPO1, ZC3H13, ZC3H4, ZNF140, ZNF146, ZNF217, ZNF260, ZNF559, ZNF623, ZNF678

Column: peerj-08-8357-s005.xlsx-Sheet1-Unnamed_7
Caption: the upregulation and downregulation of these DEGs can be found in Additional file 1: **Table S1**  Results of differential expression analysis  Click here for additional data file
Genes (174): ACSL1, ADM, AREG, ARL4A, ATF3, B3GNT5, BCL2A1, BHLHE40, BTG3, CCDC59, CCL20, CCL3, CCL3L1, CCL3L3, CCNH, CCNL1, CD69, CD83, CDKN1A, CLK1, COXFA4L3, CREM, CSRNP1, CXCL16, CXCL2, CXCL3, CXCL8, CXCR4, DBF4, DDIT3, DDIT4, DNAJB1, DOCK4, DUSP1, DUSP10, DUSP2, DUSP4, EAF1, EGR3, ELL2, EREG, ERMN, ETV3, FCAR, FOS, FOSB, FOSL2, G0S2, GABARAPL1, GADD45B, GPR183, GPR84, GZF1, H1-2, H2AC18, H2AC19, HAUS3, HBEGF, HCAR3, HIF1A, ICAM1, ID1, IDI1, IER3, IER5, IFNG, IFRD1, IL1B, IL1R2, IRS2, JAG1, JMJD6, JOSD1, JUN, JUNB, JUND, KBTBD8, KLF4, KLHL15, LGALS2, MAFF, MAP3K8, MASTL, MN1, MOAP1, MXD1, NAMPT, NFIL3, NFKB2, NFKBIA, NFKBIE, NINJ1, NLRP3, NR4A2, NR4A3, NRIP3, NUP58, NXT1, OLR1, OSM, OTUD1, PDE4B, PELI1, PER1, PFKFB3, PHACTR1, PHLDA1, PIGA, PIK3IP1, PLAU, PLAUR, PLK2, PLK3, PMAIP1, PPIF, PPP1R15A, PTGS2, PTS, PTX3, RAB20, RAB33A, RANBP2, RASGEF1B, RGCC, RGPD1, RGPD2, RGPD3, RGPD4, RGPD5, RGPD6, RGPD8, RGS1, RIPK2, RIT1, SAMSN1, SBDS, SC5D, SCML1, SELENOK, SERPINB2, SGK1, SIK1, SKIL, SLC19A2, SLC25A33, SLC2A14, SLC2A3, SLC7A5, SMAD7, SNX9, STARD4, SYAP1, TAMALIN, TFRC, THBD, THBS1, TIPARP, TNFAIP3, TNFRSF21, TP53INP2, TREM1, TRIB1, TUBB2A, VEGFA, WHAMM, YPEL5, ZBTB10, ZBTB21, ZBTB43, ZC3H12A, ZFP36, ZNF331, ZNF394, ZNF791

Column: peerj-08-8357-s005.xlsx-Sheet2-Unnamed_0
Caption: the upregulation and downregulation of these DEGs can be found in Additional file 1: **Table S1**  Results of differential expression analysis  Click here for additional data file
Genes (337): ABRACL, ACADM, ACTL6A, ADA2, AHSA1, AIM2, ALDH1A1, ANXA4, ARFIP1, ARHGAP30, ARL11, ARMC10, ARPC5, ASF1A, ATF1, ATG4C, ATP10D, ATP6V1A, ATP6V1B2, ATP6V1C1, BANF1, BLNK, BRI3BP, BTN3A2, BTN3A3, C14orf119, C1orf162, C2orf76, CALHM2, CARD16, CARD6, CASP1, CASP8AP2, CBX1, CCR2, CCT5, CD14, CD1D, CD27, CDK2AP2, CEBPA, CETN3, CFAP298, CHCHD1, CISD1, CLEC12A, CMPK2, COA3, COMMD10, COMMD8, COPB2, COPS5, COQ5, CORO1A, CPSF2, CREBL2, CRYZ, CSF1R, CSK, CTBP2, CTSC, CX3CR1, CYBC1, CYBRD1, CYFIP1, CYP1B1, CYSLTR1, DCK, DCP1B, DCPH1, DDX60, DEMA1, DENND2D, DNAJC13, DPYD, DPYSL2, DTX3L, DUSP6, DUSP7, DYNC1I2, DYNLL1, EAF2, ECHDC1, EEA1, EMG1, EPSTI1, ESYT1, ETNK1, FCRL3, FCRLA, FES, FGL2, FIG4, FLI1, FPGT, FRAT2, FUCA1, FUNDC1, GALNT7, GAPT, GASK1B, GBE1, GBP1, GCA, GIMAP1, GIMAP1-GIMAP5, GIMAP4, GIMAP5, GIMAP6, GIMAP7, GIMAP8, GIN1, GLB1, GNB4, GOLPH3L, GON7, GPR171, GRN, HAUS1, HCK, HDAC1, HDHD2, HIBCH, HIKESHI, HPF1, HPSE, HSD17B4, HSPA1A, HSPA1B, HVCN1, ICAM2, IDH1, IFI16, IFI35, IFIT1, IGK, IGSF6, IL32, IQGAP1, IRF2, JAML, JCHAIN, JKAMP, KCNE3, KCTD12, KIAA0930, KRCC1, LACTB2, LBH, LCLAT1, LILRA1, LMO2, LPAR6, LRIF1, LRRC25, LRRK2, LRRN3, LYSET, M6PR, MAD1L1, MARCHF1, MAT2B, MEF2C, MEFV, MEGF9, METTL18, METTL2A, METTL2B, MINPP1, MITD1, MKKS, MNDA, MPEG1, MPLKIP, MRPL13, MRPL15, MRPL18, MRPL51, MRPS18B, MRPS18C, MRPS28, MRPS31, MS4A4A, MS4A6A, MSH2, MSRB1, MTIF3, MX1, MX2, MYC, MYOF, NAGK, NBR1, NDUFA8, NDUFAF1, NDUFB3, NEK7, NIF3L1, NLRC4, NME6, NMI, NUDCD1, OAS1, OAS2, OMA1, OPHN1, OPN3, ORAI3, ORMDL2, OSBPL11, P2RY13, P2RY14, PARP1, PCMT1, PCTP, PCYOX1, PDHB, PHF6, PID1, PLAC8, PLPBP, POP5, POT1, POU2AF1, PPID, PPIL1, PPP2CB, PRAG1, PRDX1, PRDX3, PRDX4, PRF1, PRKACB, PRKAR1A, PSMA5, PSMB9, PTGER2, PTPN6, PUDP, PVRIG, PYCARD, RAB10, RACGAP1, RB1, RCBTB2, RECK, RIGI, RIPOR2, RMI1, RNASE2, RNASE6, RNF14, RNF20, RPA2, RPAP3, RSAD2, RTN1, S100A11, SAC3D1, SAMD9, SAMD9L, SAMHD1, SAMTOR, SCD5, SCOC, SDHAF3, SELPLG, SIRPB2, SKA2, SLC25A11, SLC25A40, SLC27A3, SLC35A1, SLC35A5, SLC35B3, SLC46A2, SLC71A2, SMCO4, SMIM14, SMIM30, SNAPIN, SPTSSA, SRBD1, ST6GAL1, ST8SIA4, STAT1, STX7, SUCLA2, TAF4, TBC1D9, TBCK, TCEAL8, TCL1A, TCTN2, TDRD7, TFCP2, THEMIS, TICAM2, TIMMDC1, TIPE2, TLR10, TLR4, TLR5, TLR7, TLR8, TMEM176B, TMEM35B, TMEM69, TMPPE, TMT1A, TNFRSF17, TNFSF10, TNFSF13B, TP53, TRAPPC12, TRIM14, TRIM22, TRIM34, TRIM4, TRIM5, TRIM6-TRIM34, TSPAN13, TXNDC9, UBE2L6, UCP2, UGDH, UMAD1, VPREB3, VPS35, WBP1L, XAF1, YWHAB, ZDHHC16, ZNF146, ZNF260, ZNF528, ZNF559

Column: peerj-08-8357-s005.xlsx-Sheet2-Unnamed_7
Caption: the upregulation and downregulation of these DEGs can be found in Additional file 1: **Table S1**  Results of differential expression analysis  Click here for additional data file
Genes (314): ACSL1, ADM, ADNP2, AFF4, ALAS2, ANKRD36B, AP1G1, AP3M2, AREG, ARHGEF7, ARID2, ASXL1, ATF3, ATG16L1, ATG2A, ATP8B1, ATXN7, B3GNT5, B4GALT1, BCL2A1, BHLHE40, BMAL1, BTAF1, BTG3, C1orf52, CASS4, CCDC152, CCL20, CCL3, CCL3L1, CCL3L3, CCNL1, CCNT1, CD69, CD83, CDK13, CDK17, CDKN1A, CENATAC, CEP95, CHD1, CHD2, CLC, CLK1, CLK4, CMBL, COXFA4L3, CPA3, CREM, CSRNP1, CTNNB1, CXCL1, CXCL2, CXCL3, CXCL8, CXorf65, DBF4, DBT, DDIT3, DDIT4, DEFA1, DEFA1B, DEFA3, DLGAP4, DNAJB14, DOCK4, DUSP10, DUSP2, DUSP4, EAF1, EBLN2, EGR1, EGR3, EIF2AK3, ELL2, EML4, EREG, ERMN, ETV3, FAM133B, FAM161B, FAM185A, FBXW12, FCAR, FHIP2A, FLT1, FNIP1, FOS, FOSB, FOSL2, FUS, FYRD1, G0S2, GABARAPL1, GADD45A, GADD45B, GOLGA4, GOLGA6L4, GOLGA6L9, GOLGA8A, GOLGA8B, GPCPD1, GPR183, GPR84, GPRASP1, GSPT1, GZF1, H1-2, H2AC18, H2AC19, H2BC11, H2BC21, HAUS2, HAUS3, HBA1, HBA2, HBB, HBD, HBEGF, HBG1, HBG2, HBM, HCAR3, HIF1A, HNRNPU, IDI1, IER3, IFNG, IFRD1, IKZF5, IL1A, IL1B, IL1R2, IRS2, ITPKB, JAG1, JMJD1C, JMJD6, JMY, JOSD1, JUN, KBTBD8, KLHL24, KRR1, LONRF1, LTF, MAFF, MAP3K2, MAP3K8, MED26, MEIOC, MS4A3, MXD1, NAMPT, NDEL1, NECAP1, NFIL3, NFKB2, NFKBIA, NFKBID, NFKBIZ, NKTR, NLN, NLRP3, NPIPB11, NPIPB3, NPIPB4, NPIPB5, NR1D2, NR4A2, NR4A3, NRIP3, NUP58, NXT1, OGA, OLR1, OSM, PDE4B, PDE4C, PDE4D, PELI1, PER1, PFKFB3, PGAP1, PGF, PHACTR1, PHLDA1, PIGA, PLAUR, PLK2, PLK3, PMAIP1, PPIF, PPP1R15A, PPP1R16B, PRC1, PRPF38B, PRR11, PTBP2, PTGS2, PTS, QNG1, RAB12, RANBP2, RASGEF1B, RBM38, RBM39, REL, REV3L, RGCC, RGPD1, RGPD2, RGPD3, RGPD4, RGPD5, RGPD6, RGPD8, RGS1, RHOH, RICTOR, RINT1, RIPK2, RIT1, RLF, RNF125, RORA, RSRC2, RUFY2, SAMD4B, SAMSN1, SBDS, SC5D, SCAF4, SCML1, SERPINB2, SERPINB9, SESN2, SFPQ, SGK1, SIK1, SKIL, SLC19A2, SLC20A1, SLC22A3, SLC25A36, SLC25A37, SLC26A6, SLC2A14, SLC2A3, SLC7A5, SMAD7, SMURF1, SNRPA1, SNX9, SPAG9, SPATA13, SREK1, SRSF11, SRSF4, STARD4, SYAP1, SYTL3, TAF15, TAF9B, TAMALIN, TASOR2, TENT2, TENT4A, TENT5C, TFRC, THBD, THBS1, TIPARP, TMEM267, TMEM41B, TNFAIP3, TNIK, TP53INP2, TRA2A, TRAPPC10, TRIB1, TSC22D2, TSPYL2, TUBB2A, U2AF1, UACA, UBXN2A, UPP1, USP34, USPL1, VEGFA, WDFY2, WHAMM, YES1, YPEL5, ZBTB10, ZBTB11, ZBTB20, ZBTB21, ZBTB43, ZC3H12A, ZC3H12D, ZFAND6, ZFP36, ZFYVE16, ZMYM2, ZNF160, ZNF292, ZNF331, ZNF451, ZNF611, ZNF700, ZNF721, ZNF791

Column: peerj-08-8357-s005.xlsx-Sheet3-Unnamed_0
Caption: the upregulation and downregulation of these DEGs can be found in Additional file 1: **Table S1**  Results of differential expression analysis  Click here for additional data file
Genes (355): ACADM, ACTL6A, AGL, AGPAT5, AHSA1, AMMECR1, ANKRD17, ARFIP1, ARHGEF3, ARL11, ARL15, ASF1A, ASXL2, ATF1, ATG4C, ATP10D, ATP11C, ATP2B4, ATP6V1C1, BANF1, BFAR, BKGD, BLNK, BRI3BP, BTN3A2, BTN3A3, C14orf119, CALHM2, CARD6, CARD8, CARNMT1, CASP8AP2, CBR4, CBX1, CCR2, CCR5, CD180, CD1D, CD27, CDK2AP2, CETN3, CHCHD1, CHST15, CISD1, CLEC12A, CLOCK, CMTR2, CNOT6, COA3, COA4, COG6, COMMD8, COPB2, COQ5, CPOX, CREB1, CRIM1, CRYBG3, CRYZ, CSF1R, CTBP2, CTR9, CWC27, CX3CR1, CYBC1, CYP1B1, CYSLTR1, DCK, DCP1B, DCPH1, DDX60, DDX60L, DEMA1, DENND2D, DMXL1, DNAJC13, DNAJC24, DPYD, DTX3L, DUSP6, DUSP7, DYNC1I2, DYNLL1, EAF2, ECHDC1, EDEM3, EEA1, EMC2, EMG1, ESYT1, ETNK1, FAM114A2, FASTKD1, FCRL3, FGD4, FGL2, FPGT, FUNDC1, GALK2, GALNT7, GAPT, GASK1B, GBP1, GBP3, GCA, GIMAP1, GIMAP1-GIMAP5, GIMAP4, GIMAP5, GIMAP6, GIMAP7, GIMAP8, GIN1, GOLGA5, GOLPH3L, GPR171, GTF2E1, GTF2H1, GTF2H5, HCK, HDHD2, HEATR5B, HERC4, HIBCH, HIKESHI, HLTF, HMG20A, HSD17B4, HSPA1A, HSPA1B, ICAM2, IDH1, IFI16, IFI35, IGSF6, IKZF2, IPCEF1, IPO8, IRF2, JAK2, KCTD12, KLHL8, KLRC1, KLRC2, KMT5B, KRCC1, LACTB2, LBH, LCLAT1, LCORL, LMBRD2, LNPEP, LRIF1, LRRK2, LRRN3, LYRM7, LYSET, LYST, MAD1L1, MARCHF1, MAT2B, MCM3, MED11, MEF2C, MEGF9, METTL18, METTL2A, MGME1, MIB1, MINPP1, MITD1, MKKS, MNDA, MOSMO, MOSPD2, MPEG1, MPLKIP, MRPL18, MRPL19, MRPL27, MRPL51, MRPS14, MRPS18C, MRPS28, MRPS31, MS4A7, MSANTD2, MSH2, MSRB1, MTIF3, MX1, MX2, MYOF, NAGK, NDUFA8, NDUFAF1, NDUFB3, NEK7, NEXN, NFE2, NHLRC3, NIF3L1, NLRC4, NOC3L, NUDCD1, NUP43, OAS1, OAS2, OMA1, OSBPL11, OXR1, P2RY13, P2RY14, PARP1, PBRM1, PCMT1, PCNA, PDHB, PDHX, PEX11B, PHF14, PHF6, PHKB, PIGF, PIN4, PLAC8, PLGLB1, POT1, PPIL1, PPP1R21, PRAG1, PRDX4, PREPL, PRF1, PRKACB, PRKAR1A, PSMB9, PTER, PTGER2, PTPN6, PUDP, PVRIG, PYHIN1, RAB10, RAB27B, RAB28, RACGAP1, RB1, RECQL, RIGI, RIN2, RIOX2, RIPOR2, RNASE2, RNASEL, RNF111, RNF20, RPA2, RPAP3, RSBN1L, SACS, SAMD3, SAMD9, SAMD9L, SAMHD1, SAXO6, SCOC, SDHAF3, SHPRH, SIRPB2, SKA2, SLC16A7, SLC35A1, SLC35A5, SLC35B3, SLC38A9, SLC40A1, SLC46A2, SLC46A3, SLC71A2, SLFN5, SMARCAL1, SMC1A, SMCO4, SMIM14, SMIM30, SOS1, SP4, SPOP, SPTSSA, SRBD1, ST6GAL1, ST8SIA4, STAT1, STEAP4, STK39, STX7, SUCLA2, SYNRG, TAF4, TBCK, TCF7L2, TCL1A, TDRD7, TEP1, THEMIS, TICAM2, TIMMDC1, TIPE2, TLR5, TLR7, TLR8, TMEM106B, TMEM260, TMEM35B, TMEM69, TMEM87B, TMT1A, TMX3, TNFRSF17, TNFSF10, TP53, TRANK1, TRAPPC12, TRAPPC6B, TRAPPC8, TRAT1, TRIM22, TRIM34, TRIM5, TRIM56, TRIM6-TRIM34, TRMT13, TRPS1, TSLIG3B, TSNAX, TXNDC9, UBASH3A, UGDH, UMAD1, USO1, VPS35, VPS36, WDR7, XAF1, XPO1, ZC3H13, ZCCHC7, ZDHHC16, ZNF146, ZNF260, ZNF302, ZNF514, ZNF559, ZSCAN29
